Paper: PMC11056705
Source: Rummagene, which extracts columns of genes from supplementary tables. Genes are given as human symbols even where the study used another organism, and not in the table's order.

Column: CPR-57-e13580-s008.pdf-1-Unnamed_4
Genes (6): CTSG, FBN2, GC, TBXT, TEAD1, TG
